Gene lists read by software from the paper's tables and supplementary files (Rummagene). Names were converted to human gene symbols, whatever the organism studied; row order is not kept.

Genes (7): CYP19A1, DLL3, LIPC, NDFIP2, NFASC, ODAD1, SFMBT2
Column: DataSheet2.xlsx-casoffinder_19AUG21_3_mm-Gene
Caption: Click here for additional data file

Paper: PMC9877282
